Source: Rummagene, which extracts columns of genes from supplementary tables. Genes are given as human symbols even where the study used another organism, and not in the table's order.

Genes (12): BCL2 CA9 EPAS1 ESR1 GAPDH IL13 IL4 IL5 JUN MMP3 PTPN1 TOP2A
Column: 250617_supplementary_materials_bbaf328.docx-2-Gene

Genes (28): ABCC4 ADORA1 APP BCL2L1 CALM1 CDK1 CDK2 EGFR ESR1 ESR2 HDAC1 HDAC2 HSP90AB1 IGF1R MMP9 NR1I2 PARP1 PPARG PRKCB PTGS2 PTK2 PTPN11 PTPN2 RELA SMAD3 STAT3 TOP1 TOP2B
Column: 250617_supplementary_materials_bbaf328.docx-11-Matched_herb_targets

Genes (25): ADORA1 AKT1 APP BCL2 CA9 CFTR DPP4 EGFR EP300 EPAS1 ERBB2 ESR1 ESR2 FASN GAPDH GSK3B JUN MMP2 MMP3 PPARG PTPN1 RELA SLC7A5 SRC TOP2A
Column: 250617_supplementary_materials_bbaf328.docx-14-Identified_compound-related_herb_targets

Paper: PMC12232419
